Paper: PMC5133638
Source: Rummagene, which extracts columns of genes from supplementary tables. Genes are given as human symbols even where the study used another organism, and not in the table's order.

Column: ncomms13177-s6.xlsx-SupplementalTable_csv-Unnamed_1
Caption: Supplementary Data 5Spearman Correlations between NanoString gene transcript variant expression and CpG-specific 5hmC (n=119)
Genes (13): CDK6 RGMA MAML2 DNMT3A RAB32 BCL6 ANXA2 LAG3 RUNX1 CHD2 MAP3K1 EGFR RAD51B

Column: ncomms13177-s4.xls-STable6-Supplementary_Data_3_-_High_5hmC_Gene_Regions
Caption: Supplementary Data 3High 5hmC CpGs collapsed by UCSC Ref Gene Group. The total number of CpGs found in a gene region and the proportion of CpGs in that region determined to be high 5hmC are presented
Genes (2001): TOMM20L ARHGEF3 MICOS10 PRDX6 TBC1D9 SESN1 STON1-GTF2A1L DIPK1A FERMT3 KTN1 MAP3K12 ACAP2 RAB8B AMBRA1 PRNP NTRK1 AXIN1 ITPKB HNRNPF KLF12 VEZF1 ARID5B USP24 RAD51C NOTCH1 IQSEC3 KCNIP2 TSHR XXYLT1 TAF5L RFFL PALD1 CHLSN KCTD1 ATF6B KCNN3 CHD4 PDS5B PLCE1 MTFMT PITPNM1 PLSCR1 RUBCN CDKN1A ITFG1 ADAM8 LIMS1 FBXO44 NFAT5 ARVCF HLA-DMB RALGDS RHEB ZNF91 FNIP2 RPAP3 BRCA2 ARID1A SMARCAL1 NADK RADIL PCSK5 RELL2 ZDHHC17 HYAL2 TANK GRK2 PANK2 RREB1 FAM168A SERPING1 RRAGD HNRNPLL CCSER2 CYP27A1 TIRAP STX18 KCNQ1 CBX2 AGO2 SNAPC1 NUDT4B TSC22D4 PLEKHO2 LPCAT1 RBM23 PEAK1 S1PR3 PCMTD1 NREP EML1 PTP4A1 RGMA GNAQ FNDC3B DIP2B MYL9 PPP3CA SLC4A4 CRB2 CREB5 MGAT4B AVL9 ANKAR DOCK4 TSKU PRSS23 RIC8B CRABP2 HHATL LFNG AFF1 PFDN1 LRIG1 SGF29 UBAC2 ZDHHC1 DLEU7 LYSMD2 ENTPD1 DUSP10 RPS6KA1 CCDC150 CMIP RAB27A LYN IFI44L NDRG1 ELOVL5 WFDC1 CCDC117 LDB2 SREK1 PRKN PROM1 VSIG10 ANKS1A EFNB2 NMI ARHGAP22 FAM53B CREBBP BMAL2 SLC1A2 SH2D4A COL4A1 DNMT3A KRT7 MMS19 RPS6KA2 GRK5 ZNF236 NFIA TP73 PPAN-P2RY11 MED12L PODXL UBA7 CERS6 ZDHHC22 PANX1 BACH2 SFT2D2 KCNJ13 LHFPL2 QPCT DCTPP1 GAL3ST4 SRC RELT TPD52 ITPRID2 LRRFIP1 SWT1 FRMD4A FARS2 MICB C1QTNF7 PAK1 TRIP10 PLXNB2 TMEM108 NBR1 NDUFA12 TAGLN2 OSMR STN1 NFXL1 SEMA6A INPP5A LMNA JAKMIP3 KSR1 TRIM7 FOXP4 PCBP2 NFIL3 KCTD3 MAPKAPK2 ETV5 CPNE4 MAGI1 GRB2 NFKBIA ADGRG1 APPBP2 KCNC1 PTK2 KLF3 UACA CCDC50 SYNPO CSMD1 MARK3 PPP1R1C ULK4 SLC9A1 TNS3 GFOD1 CRIM1 ANXA6 EML4 ZNF592 IRF2 TEN1 ARL8A SLC25A37 TCF12 DCT RCVRN ANTXR1 CACNB4 GIGYF1 SPRED2 GNAI3 HLA-E SET FHOD1 SOBP GGA3 ACVR1B STARD13 AMD1 NF1 PRR5L DNAH11 GALM NFIC LYPLAL1 RNF149 PNOC CD9 MSRA DLG5 AGO4 CD59 ZNF589 CCDC178 FBXW2 ZEB2 CDV3 SLC25A3 TOX3 TG GXYLT1 RNASE4 UBE2O THY1 SND1 SETBP1 SPG21 ASB3 BMPR1A LNPK ADAM15 SORBS1 TMEM33 ZNF136 VXN NOS1AP CYTH1 SHOC2 THADA SNTG1 TRIO XYLT1 ZC3HC1 SLC43A3 PXN LNP1 IL17RD PRMT1 DLEC1 NOLC1 USP15 PDSS2 CELF1 TTC39C PRKDC IGFBP7 OSGIN2 ELF1 PARVG BCL6 JTB SENP6 MAP7 AXL SBNO2 ZMIZ1 MIA2 PDZK1 NACC2 WDR33 CEP85 NEURL3 MCM3AP GPSM1 AKT3 IFNGR1 PLEKHF1 HIVEP3 SH2D6 RUNX1 TMOD3 RILP MYH9 PDGFRA ATP2B4 FBRSL1 PICALM SH3TC1 NEK4 FBXO42 NDRG2 SSH2 PLXDC2 COTL1 KCTD15 LHCGR ACTA2 SPRING1 METTL8 RIIAD1 TRIT1 FKBPL COL11A2 BMPR1B RRBP1 WWC1 DOCK10 MBP DPY19L1 EP300 BFSP1 STAU2 CSNK1D KLHL29 SERGEF ITPK1 DHX40 HIC1 P4HA2 GAP43 ZNF784 ASAP2 NIBAN1 KCTD2 POU6F1 TRAK1 BOC SPATA7 ATP11B GALNT15 SKP1 TXNDC11 NEK7 VEPH1 UXS1 RFX4 CRTC3 SCOC ACOT7 RAD51B SIAH1 IRF7 WWC2 PMF1 PHF11 CD2 TCF7L2 RAB40C PSORS1C1 BTBD2 ADAMTS14 TENT4B ADGRV1 TENM4 PRAG1 INPP5F UNC93B1 WDR1 CPNE2 HDAC4 PPP1R10 ACTN1 PRKAR1B SRP68 PHF3 CTBP1 MYO10 FGD4 PTPRJ STK38 LYRM9 TBL1XR1 TCF7 FSTL3 APLP2 XRN1 SLC16A4 ORAI1 KIF5B DLK1 VPS13D ZHX3 PDGFRL WBP1L STON2 DROSHA FBLN7 MRC2 LDHA MLLT11 GPM6A KIRREL3 DLG1 ATG4D ISG20 TCAF1 PDLIM4 ZBTB20 MBNL1 DNAH7 FOXK1 GSR CBX4 RBM15 TIPE2 GGPS1 KAT6A CLYBL ILDR2 FYCO1 C4BPB CP MAP3K14 ERN1 SIK2 KDM5B MACF1 LEPR ADARB1 CADPS2 HOXA11 SPIDR UCK2 TMEM204 RAI1 GSDME TCF7L1 GPHN AGPAT2 STXBP5 PHC3 DOCK3 REPS1 MCC TNXB PDE2A STX6 STON1 IDO2 RSBN1 MEX3C MLXIP TEAD1 RERE COL4A2 ACAA1 PPM1E RRM2B IGFBP5 TMEM267 EIF3A MICAL2 ZSWIM7 ZNF354B SLC4A2 ERMAP MGA TMEM88 FLCN PLD6 PDPN RUFY1 ZDHHC14 CORO2A LEMD1 ACADVL EIF4EBP2 ATXN1 OGFRL1 ZNF862 USP47 DCLK2 RIOX1 EPS8 MYLK DST THNSL2 SALL1 CER1 NAV2 SH3PXD2A HEATR4 GREB1 PGM1 C11orf58 RPS6KB2 AAR2 LNPEP CRYL1 SNX18 NTM MRPS18B C9orf50 ZSWIM1 CCNL1 ZNF678 KRT80 NRM WSB1 TNS1 PDE4B ID3 COA1 ALPK3 MKLN1 RNF135 HECTD2 EPN2 RPS6KA5 LBR SPOP JAK1 TLE3 RFWD3 NPL RUVBL1 PRPH RASSF4 SELENOP DOHH CHD2 HOMER3 RAB7A B4GALT5 CNOT10 PHC2 AP3S1 ESRRG SVBP CFDP1 SH3RF3 ACOXL MAD1L1 ELN TRIP4 AP2A2 IER5 SERPINB1 KIAA0232 FTO TRIM2 TIMP2 PILRB STX7 RASAL1 DGKD THSD4 SCRN1 ABCC3 NEK3 VSTM4 FAM222A CDKN1C TPPP3 PDCD11 DUSP5 MIPEP DRC4 RPS24 PKM EIF4H GSC METRNL ZNRF2 LPGAT1 AMACR DTHD1 B3GAT3 GLRX TATDN1 MGLL BACH1 RTN3 STAB1 APC2 NFE2L3 CAPRIN2 TRIM56 SMAD6 PCGF3 PTP4A2 RPA3 PPP1CB FLRT1 REST PREX1 PRRC2B FYN IFNGR2 IGSF11 LAMB1 CCDC62 TFEB GFAP SRCIN1 ZBTB2 ZNF217 ACBD4 TTLL4 RNF103 DEPTOR PTEN ALDH3A2 C1orf21 EGF SLC1A4 GOSR1 PLEK FBXO32 SYNGAP1 GNB1 RFT1 ITGB8 CHTF18 RORA FAM117A XKR6 CHI3L2 DNAJB6 ARAP3 MX1 SLC51A RCC2 PLEKHG1 TACC1 DCP1B MDC1 P4HTM PARP1 BASP1 MACC1 TAF1D CCDC85C TRIB1 ANG LDLRAD4 AMOTL2 KLC1 GBE1 TSPAN4 SMCO4 SETD7 STK32B DEGS1 ICA1 DHTKD1 LIME1 NLK RHBDF2 EEF2K RAB30 LIMD1 ZHX2 SRGAP1 SCNN1A CASQ1 ENTPD2 LCP2 LRRC17 NEIL1 AP4S1 STAG1 NLRC5 WLS NRP1 SREBF1 FARP1 AGBL4 TSPAN13 SCAMP2 RHD TRA2B RFLNA UBE2R2 TNFAIP3 NAV1 LYL1 JAZF1 PHACTR1 PXMP4 NCK2 ARV1 SH3GL1 ENAH LARS2 CAPZB CHRNB3 USP3 N4BP2L1 IER3 ERRFI1 HDAC7 PLXND1 CD82 EGFR PTPRG ADNP PPFIBP2 RASSF5 SLC35H1 DLL4 BTG2 IMPA2 ANXA11 FGGY PPP2CA TMEM131 CTNNA2 BICD1 EPB41L2 CACNA1C P2RY12 CBLB TTK TGFBR2 CDC42BPB FBXW8 MOB1A SOX5 ANKRD44 FOXF1 ATP5PD DNAJC10 DTNBP1 NIPA2 KLF13 BCL9L RBKS PDE4C ZNF608 DENND5A KLF7 BMAL1 IFIT3 CPQ BAZ1B CDC42EP4 NEIL3 DLGAP4 SP140L RBM5 TRIM44 CELF2 THRA FBXL13 DHX29 STK35 EP400 SRSF8 EPHB3 PSMB8 GASK1A PYM1 KAZALD1 TSPAN5 DGKI SCP2 BRD1 CXXC5 AHCYL2 DLC1 UCN2 TGIF2 TOLLIP EIF3E RAB24 IKZF5 RB1 AGAP1 ARHGEF17 ZNF385A SMARCA5 HAS2 STX1A TNFRSF8 ITGA9 MAGI2 TMEM242 SH2D2A USH2A SMOC1 E2F3 TBC1D13 FAM20C RTKN KCMF1 COL8A1 SAMD4A OS9 UBE2D3 OXSR1 SHLD1 NPEPL1 LAG3 ACSL1 PAX6 FURIN PRTG TRPS1 DTX3L PIK3CD ILRUN ATP1A2 NFKBIE FBXO11 TBC1D1 PUM1 APP STAT5A CSRNP1 VASH1 FLOT1 SYPL1 TBCA TOM1L2 FUBP3 WDFY3 NIPBL MAP4K3 EHD1 PBX1 YWHAG MED23 CAMTA1 MLLT6 SHANK3 SLC7A8 PPP6R3 LAPTM4B ATP6V0E1 SCARB2 HS1BP3 OLFML2B GPRC5C NRXN2 MCCC2 REEP3 SLK PPP3CC PEBP4 NTNG2 ALKBH3 TJP1 SEPTIN9 GALNT2 CLCF1 GNA13 FOSL2 YWHAQ MOB3A SH2D7 UBE2G1 TRPC4AP ELK3 HMCES SAMD14 CENATAC DNAJC17 ENOX1 TDRP RSPRY1 CHKA INPP4A C10orf105 ACSL3 CDH11 ZNF518A CRACR2B TNR MLLT10 ENDOD1 ELOC CAP1 SLC37A2 VPS37B HSBP1 PIKFYVE BEND5 TTC7B ZNF710 ERGIC1 ITPRIP KCNA3 CCN2 GPT KCNAB1 EFCAB12 TANGO6 BCKDHB CORO7 STK24 CCDC97 IPO9 TRAM2 ZSWIM6 ADAM12 GNAS RTN4 SPTBN1 ZNF219 IFFO2 FAT1 ZNF827 TNFAIP8 ABHD2 SKI PALM LRP12 ABCC10 MPRIP TUBG2 MTHFD1L DIAPH1 SP1 PANX2 CNOT6L LRCH1 VPS13B OSM RAPGEF6 NDUFC2 PXYLP1 TNRC18 EEIG2 BABAM2 HIBADH TNK2 KYNU QKI AVIL AUTS2 XRCC5 LARP1 HAPSTR1 IRAK2 ZBTB17 UBR5 DDAH1 PLAAT4 HECA SDC1 ASIC4 PANK4 ZBTB14 PLOD2 RFC3 DCAKD EML5 TOMM70 CCDC25 LTC4S ARFIP1 ATG10 MAP4 MACROD1 CTLA4 PROCA1 ATXN7L3 MAPK8 TBCD PPP2R2A GALNT7 LENG8 GSK3B IRAG1 FBXO2 INKA2 NCALD KPNA2 ZCCHC24 GALK1 MYBPH BCAT1 FUCA2 DGCR8 ARL8B CDK17 EPC1 NUP58 DSTN C6orf132 PLEKHG7 DISC1 MAP1B CHD6 TNC ATP6V0C ALS2 JAKMIP2 TNIK CYTH3 SLC45A4 LIMK2 FBL DCP2 CASP7 CRADD SYT11 ARG1 EIF2AK4 N4BP1 SOCS5 KIF3C PEX14 SUDS3 SLC25A24 AJUBA ACBD6 ST3GAL3 SPARCL1 VAV3 SLC38A2 SULT6B1 TGFBI CHCT1 SPATA16 ARK2C SMOX SLC35G2 SLA PLAT XPNPEP1 SLC35D2 PDZD2 RAD17 OAS3 NECAP2 ARHGAP10 PIRT PIEZO1 MYO1D SPATA13 GSTP1 CDH23 KRABD3 ITGB5 ALG14 SDC2 ARMC8 PXDC1 RCAN1 CNOT8 SLC7A11 CHD1L YWHAZ OSBPL5 HPN ROR1 PIK3R1 SLC75A1 CRLF3 FLRT2 ZNF704 LDLR OSBPL9 CCDC12 EHD4 LAT2 RAB10 ITSN1 SELPLG PLA1A CNR1 RAB3IP EIF4G1 KIF14 SLC2A10 CNOT9 LAMC3 NADK2 SCFD2 FBXO10 CREM MAP3K5 PRELID3B TRPM3 NPTN SLC6A9 MIGA1 KIAA0586 SLIT1 KIAA1217 MYT1L IGF2R PNPLA2 SLAIN1 GMEB1 RPTOR NEURL1B RCC1L RAD52 MAP2K4 NHEJ1 JMJD1C PDGFRB MPPE1 ASAP1 PRICKLE2 FOXJ2 GIT2 DIPK2A MAN1C1 ANKRD33B CDT1 KAT6B DYRK1B ME3 VTI1A MRAS ADGRA3 ETV6 ARHGAP15 TSPAN14 MSRB3 FSCN1 FBXW11 DSCAM MXI1 CD151 DNER RASGEF1A KLHL26 JADE1 GPD2 TRPM7 SCN1B ARMH3 PDLIM5 TNIP1 ATAD2B SEC14L1 NOP58 PHF12 RDH11 ROBO4 SNRK NOD2 FKBP5 EFNA5 GAREM1 PFKFB3 SMARCB1 ZC3H12D NEK8 ATP5MK MYOM2 SDCCAG8 LNX1 P2RY11 FBXO34 ITPR2 SLC9A9 TRIM26 NLGN1 HERC1 CHN1 SIPA1L2 OPCML PHLDA3 DENND2B RAB32 HERC3 SPARC PLEC PDIA5 TMEM154 DISP1 NOX3 SIK3 MSI2 CDK14 VPS9D1 PHTF2 DKK3 APC CCNY CAPN2 AASDHPPT ATP5F1C VPS53 ZFP36 TRIM13 PRRX1 TRMT1 CHST11 SHQ1 TRIP6 GPSM2 ACOX1 TRAF3IP2 METRN ZDHHC13 CD74 SMYD3 PDZD8 STC2 ARHGAP31 FOXP1 DDX59 SSBP3 SEZ6 FIBCD1 NT5DC3 TTC33 MGRN1 FEM1C DHRS3 MELK TICAM2 RAB4A BCAS3 TSC22D2 SIPA1L1 NDST1 TTC21B RARA ZNF22 RIN2 SLC24A3 CYFIP1 SLC8A1 SPECC1 MARK2 CHCHD6 SRSF7 ITM2B HDDC2 RBMS1 ADIRF MED13L RNF216 CAMSAP2 GOLIM4 USP54 RALGPS2 CTSB CDK6 VASN FAM114A1 WARS2 DAXX RASA3 TEX14 YEATS2 TM4SF1 TTYH3 NTAN1 MEGF10 KATNIP PTPRA SASH1 VCL FAM110B THBS4 SELENBP1 CSTPP1 ABI1 WASF2 GAS2L1 E2F6 ZBTB47 METAP1 NR3C2 ABRACL NPAS3 ANXA13 PPP2R5A TMEM131L FAM180A B3GALT4 PTPRN2 COL15A1 ZNF358 ABCA1 GTF2B DNAJB9 GBP6 TBC1D16 MNMIP1 BRD4 NT5C2 AQP5 GNPDA1 PAG1 SEMA4B PPP2R1B ASXL1 RALB NRCAM TBC1D14 QTMAN LMO1 PLXNA2 SLC29A1 MEF2D ETFBKMT ATXN7L1 AHDC1 PLEKHG5 RARRES1 NOL4 PLAU CSK PEX2 SLC22A4 AGAP3 SSBP2 DCLK1 ABHD18 PPP1R9A MT2A NIN BRMS1L VAV2 CACHD1 CDK3 SPOPL TRABD2A TIGD2 TMEM39A GNG12 RAB31 AKAP6 FEZ2 ROPN1L IL34 PSD2 GAB2 BFSP2 IRS2 ARHGAP26 UCP2 LRP4 SUSD6 DDHD1 PGAP1 MYEOV LEPROT PLXNB1 ST6GAL1 PACS2 GYG1 PLCH1 ZFPM2 AKAP10 CUX1 TLE2 YIPF4 ABCA4 RALA FAF1 PPP1R12B CDK15 ACSL6 PAPLN ILKAP CLMN ST6GALNAC2 NEK6 FOXK2 ARID5A MYO1C SDC3 MOB4 PDE4D DCTN1 THBS2 GLDN SHB PPP2R3A ABCB9 EXD3 CSNK1G2 LHFPL6 GP1BB EPB41L5 ACSF3 BTBD1 PRKCA BCL9 LYPD1 RYK PALM2AKAP2 LRP8 NDEL1 ANGPT1 FABP4 ETS1 GOLM2 HDAC1 THUMPD2 BCL2L15 RAMP1 AKIRIN1 MIDEAS MCF2L PTPRZ1 ARHGEF10L PCCA CDS1 ELL2 TBC1D8 LRRN3 ZNF365 SCHIP1 PAX8 LIX1 WIPF1 PLGRKT SQSTM1 HEG1 DBF4B MAP2 URI1 PBX3 NDUFAF6 SPP1 FAM111B NFATC3 STAT5B ADK HEXIM1 ZBTB7B RGS6 MTSS1 SLC38A1 AFG1L ESD RAB36 ZC3H6 TBC1D12 PTCH2 ATP10D SGMS1 UBQLN1 ANKRD55 CDKAL1 PRTFDC1 PFN4 GPC6 GRAMD2B HSD11B1 HNRNPH3 RIPK2 FRRS1 MINDY3 COL9A3 PLEKHA2 CSNK1E IRF2BPL AP3S2 ARMC9 NFATC1 MIDN TNRC6C ZBTB38 MAT2B STK10 PRKD1 EZR TMC1 WWTR1 SLC45A1 SPACA6 RXRA TTC7A EPAS1 SBF2 PTPN9 ZCCHC14 TTF2 NCOR2 ZFAND3 CDC42SE2 PARD3 TRIM62 PPM1M SMG6 TMEM44 CD276 GLO1 IGF1R PHRF1 RAP1GDS1 SGMS2 KDM4B WDR12 FAM120B MNT VPS35L GLIPR2 ANKRD11 HPS1 RAPGEF4 SCAI FBXL20 WDFY1 MYD88 GAB1 RBM38 ARHGEF7 MAP3K7CL MYO7B HTRA1 CORO1C A2M NSMCE2 SYT2 UBE2H CHSY1 AGPAT1 C2orf81 RNASEH2B RNF44 IP6K2 PODXL2 MYL6 GALNT10 HSPG2 PARP12 SLC9D1 DNAH17 TRIM22 LDLRAD3 UBTD1 CARS1 UTS2B KRT8 TUB SH3PXD2B LIMCH1 OAZ1 GEM NINJ2 C14orf180 TULP4 NTN1 RNF19A GIGYF2 TMEM229B LPIN1 ASCC1 GRHL3 NUDT4 TGFBR1 C6orf47 RCBTB2 ZNF619 COMMD3 ACER3 CHI3L1 ZRANB1 SEC24B CYSTM1 PPIG THRAP3 CAPZA2 DDX5 B3GNT5 TK1 CCDC42 RAD1 ZNF593 GLCE ARSB CRTAM KDM7A MATR3 SLC37A3 RAB5A PHLPP1 KDM2A PRKAR2A SLC12A4 ISM1 SPATA12 NOTCH3 ZNF436 UNC13D BAHCC1 MAP4K5 ADAM19 EFCAB9 RHBDL3 NAP1L4 ALOX5 FAM204A STEAP3 USP7 UBE2E1 ST8SIA1 TOX2 MSL2 ARSJ IGDCC4 GPC1 TMEM91 TGIF1 NRP2 KPNA1 RFNG IL6ST PARN PGAM1 RNLS BCL2L11 FAM8A1 ANKRD6 LPAR6 B9D1 APPL2 DGKZ WWP1 PRDM16 MFHAS1 TNKS UBN1 PYGL URB1 CDC42EP3 PRKCE PRKACA S100A10 SMAD3 ELL MTA1 KLHL20 TNRC6B MAML3 GTPBP8 ECE1 YBX3 PARP9 COQ2 FNBP1 CCDC71 NFAM1 HIF1A BLVRA COL7A1 LMO2 TRIM8 SSH1 GNA12 CNTFR SMARCC1 ERCC6 C1orf53 GAS7 BMERB1 PKNOX2 PDCD4 ERVFRD-1 SORL1 PPM1F DCST1 TRPM4 PIP4K2A EPHX1 ARSG IL6R CTNNA1 CIMAP1C ESCO2 GPR107 HLTF C1QTNF1 CCN5 KIF1B UGP2 ZNF235 CFLAR ITM2C STRN3 CDK5 SACS RPUSD3 ATG7 EIF4E3 RIGI TXNDC15 FAM124B TFDP1 APBB2 NRBF2 ZNF138 MSTN MAPK14 AKNA CAMK2D TSPAN32 AKAP19 EXOC4 LPP SLC34A1 ZFYVE27 ZBTB22 FAS LRPAP1 IBTK ACTN4 TIPARP RASSF3 AIP PRDM2 JARID2 SUMF1 KLHL5 ALDH2 EIF4E C2orf69 PPFIA4 GNG2 ASH1L FAT3 TRIP12 IFT122 DNMBP SEMA3F DOCK7 KY TMT1A RAPGEF1 ATP11A SPATS2L LASP1 PPTC7 TMED7-TICAM2 MAZ RBP7 DAAM1 CCN1 NET1 SYDE1 MAPK12 CEMIP TP53I11 GSN CFAP20 LONRF2 TMTC1 LRMDA CAMK1D SPIN1 ASPH TRAPPC9 ATXN7 CSRP1 C15orf62 MYEF2 ZMYND11 DDR1 MBNL2 DNAJA3 TNFRSF19 IFT140 ERO1A PTGFRN OGDH ZC3H11A NDUFV2 BEND6 WWOX AGPAT5 DPF3 SGK1 RND3 PWWP2B SMARCA4 TRIM35 ZBTB16 CLSTN1 DCK UTRN SH3BGRL3 ADGRB2 VOPP1 BTD TOP6BL TOP1 C1GALT1 KLF6 LYRM1 CTDSPL GMPR FRY NFS1 FMNL2 ABCA8 GPRC5B MAP9 PALLD MYH10 MTHFS CTBP2 CNOT2 MB21D2 CCDC186 ATP1A1 RPP21 FAM184A ZBTB1 SLC38A9 ATF3 RRM2 TAB2 ALOX5AP MROH8 BLID AFAP1 UBP1 ZNF148 DNAJC11 LGALS12 SLC12A9 TP53BP2 ZMYND8 HIPK2 CPEB4 ABR HSPA12A MAML2 CYRIA KLHDC8A ARHGEF28 AFG2A NFIX ZNF267 OSBPL3 NRG2 TUBGCP6 PIP4P2 RAB6B MCF2L2 KIF7 LMO4 TMEM170B CORO2B ARNT2 ADAMTS5 NCEH1 MAP3K1 SYNPO2 MORN4 SYTL3 CNNM4 FMO1 HNRNPU MORN3 SDF4 ZNF644 STIM2 TAF3 LAMC1 M1AP AOPEP ANO10 ARHGAP25 ALAS1 RGS12 PHF21A COL23A1 SUFU LRRC41 CBX5 FANCA LAMB3 TK2 IMMP2L FANCC PEX5L RFTN2 PI4KB RBL2 PSD3 SLC35B3 RIN3 EXT1 FOXN3 ARID2 DDX10 TRAF1 VGLL4 STIM1 SPOCK2 SLAIN2 CLIP1 LSM14A ACVR1 DCAF5 H6PD HSD17B8 MKNK2 TAF1B UBXN11 DAPK2 DIP2C ANXA1 DLG4 SIRAL2 DENND1B S100A6 VHL PBRM1 PNKD RGS16 CEP170 BRSK2 LSMEM1 MAF STK32C CREB3L2 PLOD1 DYNC1I2 KCNMB3 SIL1 MAP4K4 RFTN1 KCNJ16 CTNND2 PLPP1 ZFHX3 KCNRG CCDC68 CASP6 ESYT2 ABLIM2 STX8 CCND2 SLC38A10 TAP2 LY6G5C ZIC1 PRDM15 SORBS2 ZNF438 PLD5 ANXA2 RAB11FIP1 SRRM2 FBF1 CCDC9B KIF13B XAF1 GCLM PTPRE AKAP13 CDC14A OSGEPL1 RTCB PRELID1 VDAC3 IQCN ARID1B ULK3 KCNMA1 PCDH18

Column: ncomms13177-s2.xls-STable3-Unnamed_3
Caption: Supplementary Data 1List of CpGs with the highest levels of 5-hydroxymethylcytosine in glioblastoma (top 1% of all CpGs (n = 3,876))
Genes (1166): BMERB1 KIF3C FBXO32 PHLPP1 ABHD18 ACER3 FOXK1 GPRC5B ARMH3 GCLM SLC12A9 RPP21 CDC42EP4 FUCA2 MELK NOP58 CRIM1 RPS6KA1 ATP6V0C TMEM154 COTL1 ZNF148 BTD DIP2C ZNF267 CBX4 PTPN9 MLLT6 TTC7A PDGFRA FMO1 RUNX1 MIPEP CRACR2B DISP1 BCL9L ARVCF CHD6 HDDC2 IGF1R TOMM20L LARS2 USP24 VGLL4 FMNL2 NEURL1B CCDC12 RAB10 VASH1 NEK7 BMAL2 AVL9 TRAF1 STK32C CTNNA1 SPIDR FBXO42 RUBCN RRAGD CHTF18 CHD4 PIK3R1 VTI1A MAP7 RIIAD1 ERCC6 TSC22D4 CREB5 DNMBP SRGAP1 KIAA0586 MFHAS1 EFCAB12 PRKCA SLAIN1 LEMD1 SLK KLF13 ETFBKMT ANKRD44 IMPA2 H6PD ZC3H12D FNBP1 KIF13B GAL3ST4 THRAP3 SH3PXD2B SLC38A9 TMEM242 LIMD1 ELF1 NRP1 C14orf180 MLLT11 RFLNA ACAP2 BASP1 STN1 ZNF592 EPB41L5 SLC1A2 CSRNP1 CD2 SLC16A4 PCDH18 PPFIBP2 ITFG1 RIN3 EFCAB9 LYRM9 PLSCR1 DHRS3 SH2D6 NFIL3 BFSP2 EML5 SLAIN2 NLGN1 ZCCHC24 JAKMIP3 TMEM267 TNS1 RFC3 OGFRL1 RCVRN PLEKHA2 ARNT2 ZNF354B RAB31 RADIL DCTPP1 LPCAT1 RORA ANO10 PGM1 DYNC1I2 IER5 ARSG TRIT1 APC2 PPM1E AP4S1 DLG5 NPEPL1 SLC45A4 RXRA USP47 FSCN1 SOBP ARAP3 DTHD1 TRIM22 ATP11B ETS1 ELOVL5 CDC42BPB HSD17B8 NDST1 AKAP6 DPY19L1 FABP4 RILP SP140L AP2A2 TANGO6 PEBP4 SDC2 EPS8 STON2 TBC1D1 MAML3 SUFU LAG3 TM4SF1 TRIP10 ETV5 PSD2 MCM3AP PLEKHF1 ITM2B XXYLT1 TMC1 SELPLG SIK2 PPM1F ZSWIM1 RBM5 TTLL4 SRP68 OSM ADGRA3 DPF3 GALNT15 MCCC2 IGF2R GNAI3 METRNL PAPLN STX7 ALOX5 SRSF8 SSH2 CCN2 RCBTB2 FNIP2 TBCD CFAP20 TSC22D2 SUDS3 PTPRZ1 ATP5MK ABCC3 PLCE1 FAM110B KATNIP CAPZB JAK1 FAT3 RFX4 KDM4B ACBD6 RIGI ID3 CDK14 ITGB5 ECE1 RPS6KB2 BRSK2 LAMB1 NDUFV2 ZNF827 FBRSL1 GIGYF1 CAPZA2 RAB36 WDR12 MIDEAS EFNB2 SMARCC1 VOPP1 UNC13D PHRF1 FOSL2 UBE2R2 CENATAC TMEM131 LCP2 B3GALT4 RFT1 IFT140 PTPRA TSKU EPHB3 LHCGR USP7 HOMER3 NFKBIE USP3 STK38 DGKI PIEZO1 NFAM1 AQP5 RTCB DNAH7 CDC42EP3 GRK5 HLA-E ABCA4 ATF3 MEGF10 ZC3H6 WDR33 TRPM7 RFWD3 PTEN BEND6 NTM TMTC1 ETV6 PRKCE N4BP1 HERC1 PCSK5 CNOT10 CBX5 MTA1 ERRFI1 COL4A2 BTBD2 ITPR2 CNOT6L NTNG2 FOXN3 GNPDA1 B3GAT3 HTRA1 C2orf69 DAAM1 GLDN MICOS10 PRTG ZNF518A SCNN1A PBX1 NOTCH3 HERC3 LYL1 RAPGEF4 WWP1 CRB2 M1AP ABRACL SRSF7 MYH9 C1orf21 IPO9 XKR6 AVIL ZIC1 ARHGEF17 IL17RD ANKRD55 NOD2 RPA3 BAHCC1 NACC2 ZRANB1 GLO1 CRADD IFFO2 SERPING1 GPSM1 HAPSTR1 YIPF4 PRICKLE2 TTC33 USP54 MACC1 SMAD3 TAF1B COA1 CXXC5 MOB3A TMEM33 SLC38A2 CPQ SNTG1 KIF7 ERGIC1 TMEM39A GALNT2 CYSTM1 DDX59 MAN1C1 PDGFRB THBS2 ALKBH3 ERN1 ARHGEF10L DHX29 CPNE4 NFKBIA NT5DC3 GNA13 UBE2O PLXND1 TMEM229B PHF3 SCAMP2 FAM53B MYEOV PPP3CC HDAC4 ATG4D RASAL1 SYNGAP1 LENG8 SERPINB1 CCDC150 STX6 MINDY3 CCDC9B LAPTM4B CACHD1 ZNF217 MRC2 RCC2 IDO2 ESYT2 EXOC4 PANK4 PDS5B TTC21B KIF1B SGF29 GYG1 PRTFDC1 PLEKHG1 RIC8B EP300 CCND2 SCFD2 NHEJ1 GTF2B UBR5 HSBP1 RIPK2 SH2D4A AGPAT5 PKNOX2 MPPE1 DEPTOR ARHGEF28 LMO1 CMIP SIK3 DLK1 NEURL3 TNFRSF19 YWHAQ CAMSAP2 MIGA1 MYBPH NFIX NSMCE2 NAV1 BTG2 GLIPR2 RND3 GALM ASAP1 ZHX3 MB21D2 AMOTL2 ULK4 PHC3 ZNF91 PLD5 INPP5A FAM20C EPHX1 ZNF862 TNS3 SLC2A10 MTFMT NET1 KLF12 PRDX6 KCTD3 EXD3 FBXO10 SH3TC1 CHI3L1 NOL4 PRSS23 TG A2M ILKAP ZC3H11A ANGPT1 DNAJC10 PLEKHG7 MSTN DST PEX14 C2orf81 OXSR1 TK2 ITGB8 ZBTB17 GSR ARL8B RHEB CDKAL1 BLVRA FSTL3 SIAH1 SPTBN1 BFSP1 RUVBL1 FBXW2 PDZK1 NEK8 RAB8B PPIG CHST11 FLOT1 HOXA11 LONRF2 BAZ1B KLF7 TSPAN13 IRF2BPL FAF1 UBA7 ZNF704 CDS1 DLL4 TENM4 LIMS1 MYH10 IRAK2 MMS19 GNB1 CDH11 LMO2 ARHGAP10 PXDC1 RASSF4 NADK RRM2B ZBTB2 WFDC1 TRIP12 ALDH2 SCOC SDC3 KDM5B TRA2B ANKRD6 MAP3K14 TTC7B UXS1 PREX1 SEMA6A WDFY1 CHRNB3 XRCC5 FARS2 CELF1 TUBG2 CERS6 AASDHPPT TGIF2 TTYH3 KPNA2 VEZF1 LPP LNPK TEAD1 SKI MYO1D BMPR1B CSMD1 SUSD6 SPACA6 SLC9A9 CCNL1 CDT1 ANKS1A TRIP4 TMEM88 FYCO1 CYRIA RAB30 TRIB1 PRPH AFG2A SMARCA5 SH3GL1 MAML2 TAGLN2 MAP3K7CL ARV1 SLC25A37 TAF1D JARID2 ARSJ ARID2 THNSL2 METRN ST6GALNAC2 SSBP2 KAT6B TBCA PLEKHO2 BRMS1L FOXJ2 ISG20 RAB32 HEXIM1 CCDC186 TNRC6B ARL8A ARHGAP22 GBE1 UBAC2 MICB NFS1 KLHL29 CHCT1 MYO10 HSPA12A ELL SND1 NINJ2 FOXF1 SELENBP1 UTRN ITPKB RAB7A PDZD2 AKNA AJUBA KSR1 PLAAT4 ELL2 TRPM4 CYP27A1 ST8SIA1 DOCK7 SCARB2 TNFAIP3 KLF3 ESD RALGPS2 METAP1 APPL2 ANKRD11 LIX1 SBNO2 RFTN2 FYN KLHL26 RAD52 SLC35D2 ZBTB7B SGMS2 WWC2 TIMP2 ANKAR DHTKD1 SASH1 ABCC10 SIPA1L1 ZNF710 RAB4A AFF1 PARP1 LRRC41 ADGRB2 NOTCH1 GNG12 RAPGEF1 FGD4 SYT11 FANCC SERGEF AAR2 MAP2 FRRS1 ZBTB38 RAI1 HSD11B1 C9orf50 TIPE2 PLCH1 ENDOD1 NDUFA12 TBL1XR1 NOX3 REST CHCHD6 SRRM2 KCNA3 ZNRF2 QPCT C6orf47 LDLR PPP2CA SPRED2 ULK3 HSPG2 GNA12 RPS6KA5 LHFPL2 PTGFRN LPIN1 CIMAP1C SLC25A24 ISM1 CLMN GALNT7 EIF3E PDCD11 ZCCHC14 MT2A TBC1D9 SHOC2 MIDN GRAMD2B LYPLAL1 DENND5A ZSWIM6 BCAT1 DLEU7 CRABP2 SORL1 MOB1A TAB2 EIF3A RASGEF1A ADAMTS5 DOCK3 NFXL1 FOXK2 EPC1 MYO7B MAPK12 SIPA1L2 BRD1 PLXNA2 DCP2 TK1 ITPRIP TNKS CCN5 STAT5B GOLIM4 ANKRD33B ZMIZ1 PDZD8 EHD4 ELK3 PLGRKT SDCCAG8 YEATS2 POU6F1 IL34 SLC9A1 C1orf53 IKZF5 PIP4K2A PSORS1C1 SBF2 ZNF358 LIME1 LY6G5C GMPR GAREM1 TXNDC15 NRBF2 BCL2L15 ATP10D PEX5L LRMDA MAP3K5 KLHDC8A JAKMIP2 RFTN1 CPEB4 NLRC5 PDGFRL ATP1A2 AGO4 SPRING1 NAP1L4 TSPAN32 PALD1 ILDR2 COL15A1 CCDC97 AMBRA1 ASH1L PRKAR2A STX18 STC2 PRRC2B EPAS1 GASK1A PLEK VAV3 ORAI1 IFI44L RBM15 TRABD2A NAV2 CORO2B SRCIN1 ZNF593 FBXL20 TBC1D8 CCSER2 LASP1 METTL8 GBP6 LMO4 PGAP1 TOP6BL NEK4 DIPK1A FAT1 BRCA2 FBXO2 ALOX5AP SACS DOCK4 CBLB PPP2R2A KIF5B ZDHHC22 ARHGAP31 IGFBP7 CEMIP PGAM1 TNFAIP8 IGFBP5 HDAC1 THBS4 VPS9D1 FRMD4A NFE2L3 SH3PXD2A KIF14 PRKD1 KRT8 SYNPO ZNF784 PRAG1 IFNGR1 CRLF3 CNOT2 PTPRG ALPK3 CPNE2 RDH11 EEF2K STARD13 CNNM4 LAMC3 SFT2D2 CP FLRT2 GPD2 CASQ1 MED13L SH3RF3 VPS37B CAMTA1 RNF149 KRABD3 VXN SULT6B1 C1GALT1 EFNA5 ARHGAP15 ADAM19 LRPAP1 FEM1C TGFBI ABCA8 GPT TRIM56 CNOT9 TRIM26 DUSP5 COQ2 MAP4K3 FURIN UCP2 GNAQ STAT5A IBTK PHACTR1 CCDC85C RSPRY1 EXT1 TBC1D13 OLFML2B PFDN1 MTHFS ZFP36 FOXP1 TBC1D12 AOPEP KLHL20 APC RAB6B TOLLIP SPATA16 DCAF5 URB1 PRELID3B TRIM62 STK10 WWOX SGK1 REEP3 SEMA4B RAMP1 UNC93B1 DNER SAMD14 SYDE1 FAM117A MAP9 MAGI2 GFOD1 FTO AHDC1 ARK2C RSBN1 ZC3HC1 IFNGR2 TOP1 PHLDA3 ROPN1L NIBAN1 COL4A1 SGMS1 FAM114A1 ANXA1 AIP PTPRJ MTSS1 VPS35L RGS6 TRIO MAP1B APPBP2 ZNF235 MNT BOC PAX6 DAPK2 PCMTD1 AFG1L DCP1B HIBADH PLXNB2 NPL UBE2G1 CDH23 MEF2D ACSL1 PYM1 SCHIP1 GSTP1 RASSF3 HECA PARP12 HEG1 ARMC9 KY PLD6 ANTXR1 S100A10 GRK2 B4GALT5 PPP2R5A PPTC7 CCDC117 PPP1R1C SMCO4 FAM8A1 ITGA9 SYTL3 ZNF589 SHQ1 TRIM8 S100A6 PROCA1 SHB MAT2B ERO1A TRAM2 NDUFC2 CRYL1 RNF103 NEIL3 JTB CER1 SLC7A11 STAG1 NTN1 RAB5A CNOT8 PANX1 TNR CHD1L ASCC1 EIF2AK4 CLYBL MACF1 HLA-DMB STIM1 PIK3CD TAF3 GALK1 SPOPL KDM7A CRTAM FUBP3 RGS16 FRY MYEF2 ZNF236 THSD4 PLA1A TNC PI4KB PDSS2 GSC SPARC MKLN1 DNAH11 MEX3C SESN1 ATAD2B PNPLA2 ZHX2 IRF2 MAP2K4 YWHAG NDUFAF6 CD9 RFNG DIP2B LDLRAD3 STX8 PTP4A1 CELF2 LNP1 PCGF3 GALNT10 HS1BP3 IGDCC4 MLXIP CORO1C PLXDC2 TMT1A CSNK1G2 LRP4 MTHFD1L MAP3K1 DNAJB9 RCC1L TNXB PMF1 OAS3 TUBGCP6 SETD7 MYOM2 ZBTB47 JMJD1C TRIM35 MORN3 TXNDC11 GPSM2 FAM168A DNAH17 SH2D7 SHLD1 CYTH3 UBTD1 SLC9D1 SLC45A1 AGAP3 PLOD1 TBC1D16 ABCA1 SEMA3F MICAL2 PIP4P2 DNAJC11 S1PR3 NTAN1 TRIM44 SLC51A SLC34A1 TNIP1 DCK WASF2 SPIN1 GAB2 BCL9 EEIG2 TCF7L1 RIN2 CCDC71 RBP7 NOLC1 PAG1 C6orf132 CYFIP1 XYLT1 RALB TDRP RNF44 MYT1L E2F3 GNG2 LAMC1 DDX10 SHANK3 TOMM70 MDC1 SVBP ARID5A AP3S1 NMI ELOC BMPR1A EIF4EBP2 CREB3L2 CAPN2 RBL2 ZNF608 SLC22A4 PARD3 DSCAM ZFAND3 GPC6 THY1 COMMD3 CDK15 AKAP10 TCAF1 CFDP1 PODXL2 CHSY1 RAB40C TMEM170B SOX5 ZDHHC17 DDX5 LRIG1 NRM RASA3 ARID5B ACTN4 TSPAN5 STK32B ZFPM2 JAZF1 FHOD1 SNAPC1 SLIT1 OAZ1 TNRC18 FAM120B DOCK10 USP15 STK35 OSGEPL1 KCMF1 LHFPL6 CTNND2 VSIG10 EHD1 PTPRE IRS2 COL23A1 NLK ALG14 RALA TMOD3 TRPS1 COL9A3 ZNF136 UCK2 PIRT KRT7 RHBDL3
